Gene lists read by software from the paper's tables and supplementary files (Rummagene). Names were converted to human gene symbols, whatever the organism studied; row order is not kept.

Genes (8): GIGYF1, ILDR2, MAG, MOSPD2, PSMB6, RFC2, SMPX, TWIST2
Column: 12967_2020_2502_MOESM1_ESM.xlsx-Table_S2-Unnamed_275

Genes (9): GINS2, IMPACT, MAGI2, MPDZ, PSMD9, RGS20, SNRPA, SNRPA1, TYMP
Column: 12967_2020_2502_MOESM1_ESM.xlsx-Table_S2-Unnamed_276

Genes (9): BPNT2, GIT1, MAK, MPHOSPH8, PSMG3, RHCG, SNRPB, SPAG5, UBL4B
Column: 12967_2020_2502_MOESM1_ESM.xlsx-Table_S2-Unnamed_277

Genes (9): GJC2, IMPG1, MAML3, MPZL3, PSPN, RIPK4, SNRPC, SPC24, UPB1
Column: 12967_2020_2502_MOESM1_ESM.xlsx-Table_S2-Unnamed_278

Genes (9): GLI4, INSR, MAOA, MTM1, PTDSS2, RLBP1, SNRPD2, SPC25, USP18
Column: 12967_2020_2502_MOESM1_ESM.xlsx-Table_S2-Unnamed_279

Genes (9): GLYCTK, INTS6, MAPT, MTR, PTGES2, RNF220, SNRPF, SPEG, UTS2
Column: 12967_2020_2502_MOESM1_ESM.xlsx-Table_S2-Unnamed_280

Genes (9): GNL1, IPO11, MARVELD2, MYO5A, PTOV1, RNF222, SPG7, SPRR1B, VAMP5
Column: 12967_2020_2502_MOESM1_ESM.xlsx-Table_S2-Unnamed_281

Genes (9): GOLGA8A, IPO8, MATN3, MYO9A, PTRH1, ROPN1, SPRR2A, SRM, VPREB3
Column: 12967_2020_2502_MOESM1_ESM.xlsx-Table_S2-Unnamed_282

Genes (9): GOLGA8B, IRS1, MCCC2, MYSM1, PWWP2B, ROPN1B, SRRT, ST3GAL4, WAS
Column: 12967_2020_2502_MOESM1_ESM.xlsx-Table_S2-Unnamed_283

Genes (9): GPAA1, ITGA2, MEGF9, N4BP2, QTRT1, RPF2, SSR4, STMN1, WNT10A
Column: 12967_2020_2502_MOESM1_ESM.xlsx-Table_S2-Unnamed_284

Genes (8): GPC1, ITGA9, NBEAL1, RAB11B, RPL39L, SSU72, STOML2, WNT10B
Column: 12967_2020_2502_MOESM1_ESM.xlsx-Table_S2-Unnamed_285

Genes (8): GPR35, ITGAV, MGAT4A, NBPF10, RAB24, RPP25, SUV39H1, ZAP70
Column: 12967_2020_2502_MOESM1_ESM.xlsx-Table_S2-Unnamed_286

Genes (9): GPSM1, ITPR2, MKX, NBPF14, RAB4B, RPP38, STK25, TACC3, ZBED2
Column: 12967_2020_2502_MOESM1_ESM.xlsx-Table_S2-Unnamed_287

Genes (9): GRAMD1A, ITPRIPL2, MLLT3, NCOA1, RABAC1, RPP40, STOML1, TAF11, ZBP1
Column: 12967_2020_2502_MOESM1_ESM.xlsx-Table_S2-Unnamed_288

Genes (8): ITSN1, MNS1, NCOA2, RABEP2, STX10, TAF7L, TAMALIN, ZBTB32
Column: 12967_2020_2502_MOESM1_ESM.xlsx-Table_S2-Unnamed_289

Genes (9): GRB7, JAK1, MPP7, NCOA3, RABGGTA, RPS7, STXBP2, TAGLN3, ZC3H12A
Column: 12967_2020_2502_MOESM1_ESM.xlsx-Table_S2-Unnamed_290

Genes (9): GRIN3B, JAK2, MPV17L, NCOR1, RASSF7, RPUSD3, SURF6, TBC1D7, ZCCHC18
Column: 12967_2020_2502_MOESM1_ESM.xlsx-Table_S2-Unnamed_291

Genes (9): GRIPAP1, JMY, MS4A14, NEDD1, RBM10, RTKN, SYMPK, TCF19, ZMIZ2
Column: 12967_2020_2502_MOESM1_ESM.xlsx-Table_S2-Unnamed_292

Genes (9): GRN, KATNAL1, MS4A7, NEK1, RFXANK, RUVBL1, TAF1C, TEAD2, ZMYND15
Column: 12967_2020_2502_MOESM1_ESM.xlsx-Table_S2-Unnamed_293

Genes (9): GSDMB, KBTBD6, MTMR7, NEK4, RHBDD3, S100A10, TAF6, TERT, ZNF276
Column: 12967_2020_2502_MOESM1_ESM.xlsx-Table_S2-Unnamed_294

Genes (8): GTF2H4, KCNB1, MYB, NEK7, RHOT2, S100A11, TALDO1, TFAP2E
Column: 12967_2020_2502_MOESM1_ESM.xlsx-Table_S2-Unnamed_295

Genes (7): GTF3C5, KCND2, MYO5C, NEU3, RING1, SBSN, TFAP4
Column: 12967_2020_2502_MOESM1_ESM.xlsx-Table_S2-Unnamed_296

Genes (8): GTPBP3, KCNIP4, MYRIP, NF1, RNASEH2C, SCNM1, TBCB, THBS3
Column: 12967_2020_2502_MOESM1_ESM.xlsx-Table_S2-Unnamed_297

Genes (8): HAPLN2, KCNT2, NAT1, NFATC2, RNASEK, SERPINH1, TBCD, TIGD1
Column: 12967_2020_2502_MOESM1_ESM.xlsx-Table_S2-Unnamed_298

Genes (8): FASTKD4, HAUS5, KCTD21, NAV3, NFIC, RNF113A, SH3BGRL3, TJAP1
Column: 12967_2020_2502_MOESM1_ESM.xlsx-Table_S2-Unnamed_299

Genes (7): KDM5B, NBEA, NHLRC2, RNF126, SH3GL3, TCEA2, TK1
Column: 12967_2020_2502_MOESM1_ESM.xlsx-Table_S2-Unnamed_300

Genes (7): HDAC5, NBPF4, NHSL2, RNH1, SHMT2, TCF25, TLX3
Column: 12967_2020_2502_MOESM1_ESM.xlsx-Table_S2-Unnamed_301

Genes (7): HES6, MATCAP2, NBPF6, NIPAL2, ROMO1, SLC10A3, THAP8
Column: 12967_2020_2502_MOESM1_ESM.xlsx-Table_S2-Unnamed_302

Genes (8): BTBD8, HES7, MYO18A, NBR1, NIPBL, RPL13, SLC15A1, TMEM14C
Column: 12967_2020_2502_MOESM1_ESM.xlsx-Table_S2-Unnamed_303

Genes (8): HGFAC, KIAA1143, NCAM2, NOTCH2, RPL13A, SLC16A10, TIMM44, TMEM38A
Column: 12967_2020_2502_MOESM1_ESM.xlsx-Table_S2-Unnamed_304

Genes (6): KIAA1217, NEDD4L, NPAT, SLC22A16, TIMM50, TMEM51
Column: 12967_2020_2502_MOESM1_ESM.xlsx-Table_S2-Unnamed_305

Genes (7): HIP1R, KIAA1328, NEK10, NR1D2, SLC26A9, TIMM8B, TMPRSS13
Column: 12967_2020_2502_MOESM1_ESM.xlsx-Table_S2-Unnamed_306

Genes (7): KIAA1671, NEK11, NR2C2, RPL18, SLC28A1, TMED9, TPX2
Column: 12967_2020_2502_MOESM1_ESM.xlsx-Table_S2-Unnamed_307

Genes (8): HLX, KIF3A, NEK5, NSD1, RPL18A, SLC6A11, TMEM102, TRAIP
Column: 12967_2020_2502_MOESM1_ESM.xlsx-Table_S2-Unnamed_308

Genes (7): HMGN3, KITLG, NEK9, RPL28, SLC6A9, TMEM11, TRIM10
Column: 12967_2020_2502_MOESM1_ESM.xlsx-Table_S2-Unnamed_309

Genes (8): HOXC9, KLF12, NFIA, OCLN, RPL35, SLURP1, TMEM147, TRIM15
Column: 12967_2020_2502_MOESM1_ESM.xlsx-Table_S2-Unnamed_310

Genes (8): HPCAL1, KLF7, NKAIN1, OPHN1, RPL36, SMG5, TMEM161A, TRIM65
Column: 12967_2020_2502_MOESM1_ESM.xlsx-Table_S2-Unnamed_311

Genes (8): HPD, KLHL15, NOSTRIN, OSBPL8, RPL37, SMOC1, TMEM208, TRIP13
Column: 12967_2020_2502_MOESM1_ESM.xlsx-Table_S2-Unnamed_312

Genes (8): HS6ST1, KLHL2, NOVA1, OTUD4, RPL37A, SMOX, TMEM223, TROAP
Column: 12967_2020_2502_MOESM1_ESM.xlsx-Table_S2-Unnamed_313

Genes (8): HSBP1L1, KLHL5, NPFFR2, OXR1, RPLP1, SNAI1, TMEM42, TSPYL5
Column: 12967_2020_2502_MOESM1_ESM.xlsx-Table_S2-Unnamed_314

Genes (8): HSD11B1L, KLHL9, NPNT, P2RX7, RPLP2, SNRPD1, TMSB10, TTK
Column: 12967_2020_2502_MOESM1_ESM.xlsx-Table_S2-Unnamed_315

Genes (8): HSD11B2, KTN1, NRIP1, P2RY1, RPS15, SNRPG, TNIP2, TTLL2
Column: 12967_2020_2502_MOESM1_ESM.xlsx-Table_S2-Unnamed_316

Genes (8): HSD17B14, LAMA3, NRXN3, PAFAH1B2, RPS19, SOX11, TOM1, TUBA1B
Column: 12967_2020_2502_MOESM1_ESM.xlsx-Table_S2-Unnamed_317

Genes (8): HSD17B3, LAMC1, NUBPL, PAK2, RPS19BP1, SPATA12, TOMM6, TUBA1C
Column: 12967_2020_2502_MOESM1_ESM.xlsx-Table_S2-Unnamed_318

Genes (8): HSD3B7, LANCL1, NUCB2, PAPOLG, RPS5, SRD5A1, TPRA1, TUBA4A
Column: 12967_2020_2502_MOESM1_ESM.xlsx-Table_S2-Unnamed_319

Genes (8): HSF1, LARP4, NUDT12, PARD3B, RPS6KB2, ST14, TRABD, TYMS
Column: 12967_2020_2502_MOESM1_ESM.xlsx-Table_S2-Unnamed_320

Genes (8): HSF4, LCA5, NUDT4, PBRM1, RPS8, SYT8, TRADD, UBE2C
Column: 12967_2020_2502_MOESM1_ESM.xlsx-Table_S2-Unnamed_321

Genes (8): HSPB9, LCORL, OSBPL6, PCDHAC2, RPS9, TAGLN2, TRAF2, UBE2S
Column: 12967_2020_2502_MOESM1_ESM.xlsx-Table_S2-Unnamed_322

Genes (8): HSPE1, LDB3, PARD6B, PCDHGA12, RPUSD1, TBCC, TREX1, UBE2T
Column: 12967_2020_2502_MOESM1_ESM.xlsx-Table_S2-Unnamed_323

Genes (8): HTRA2, LEPR, PASK, PCDHGB7, RUVBL2, TBX19, TRIM11, UCK2
Column: 12967_2020_2502_MOESM1_ESM.xlsx-Table_S2-Unnamed_324

Genes (8): ID3, LIFR, PAX9, PDE3A, SAC3D1, TCOF1, TRMT1, UHRF1
Column: 12967_2020_2502_MOESM1_ESM.xlsx-Table_S2-Unnamed_325

Genes (8): IDH2, LIMCH1, PBX1, PDP2, SAFB, TEAD4, TRMT2A, UPK2
Column: 12967_2020_2502_MOESM1_ESM.xlsx-Table_S2-Unnamed_326

Genes (8): IDI2, LIPH, PCDH1, PDPK1, SART1, TGM1, TRMT61A, USH1C
Column: 12967_2020_2502_MOESM1_ESM.xlsx-Table_S2-Unnamed_327

Genes (8): IDUA, LMLN, PCDH20, PDPR, SAT2, TKT, TRMU, VGF
Column: 12967_2020_2502_MOESM1_ESM.xlsx-Table_S2-Unnamed_328

Genes (8): IER2, LNX1, PCDHA3, PDS5B, SCAF1, TM4SF1, TSEN54, WBP2
Column: 12967_2020_2502_MOESM1_ESM.xlsx-Table_S2-Unnamed_329

Genes (8): IER5, LNX2, PDCD4, PDZD8, SCAND1, TMCC2, TSPAN17, WDR62
Column: 12967_2020_2502_MOESM1_ESM.xlsx-Table_S2-Unnamed_330

Genes (8): IFI27L2, LPCAT2, PDE11A, PHC3, SCRN2, TMEM158, TSPO, ZNF165
Column: 12967_2020_2502_MOESM1_ESM.xlsx-Table_S2-Unnamed_331

Genes (8): IFI35, LPP, PDE1C, PHF3, SDF2L1, TMEM171, TSR2, ZNF695
Column: 12967_2020_2502_MOESM1_ESM.xlsx-Table_S2-Unnamed_332

Genes (8): IFITM3, LRCH1, PDE4A, PEDS1, PHF6, SDSL, TUT1, ZSWIM4
Column: 12967_2020_2502_MOESM1_ESM.xlsx-Table_S2-Unnamed_333

Genes (8): IFT20, LRP1B, PDZK1, PHIP, SERF2, TMEM201, TWF2, ZWINT
Column: 12967_2020_2502_MOESM1_ESM.xlsx-Table_S2-Unnamed_334

Genes (7): IFT27, LRP4, PEX11A, PIK3C2A, SERTAD1, TMEM39B, TXNL4A
Column: 12967_2020_2502_MOESM1_ESM.xlsx-Table_S2-Unnamed_335

Genes (7): IGSF8, LRRC37A2, PEX12, PIK3CA, SF3B5, TMPRSS5, U2AF1L4
Column: 12967_2020_2502_MOESM1_ESM.xlsx-Table_S2-Unnamed_336

Genes (7): IGSF9, LRRC37A, PGR, PIK3R4, SGTA, TMSB15B, UBAC1
Column: 12967_2020_2502_MOESM1_ESM.xlsx-Table_S2-Unnamed_337

Genes (7): IL11, LRRC49, PHOSPHO2, PIKFYVE, SIRT6, TNF, UBE2J2
Column: 12967_2020_2502_MOESM1_ESM.xlsx-Table_S2-Unnamed_338

Genes (7): IL11RA, LRRFIP1, PHYHD1, PKD2, SIVA1, TNFSF9, UBL4A
Column: 12967_2020_2502_MOESM1_ESM.xlsx-Table_S2-Unnamed_339

Genes (7): IL17RC, LRRK1, PIH1D2, PKN2, SLC25A11, TNNT2, USF2
Column: 12967_2020_2502_MOESM1_ESM.xlsx-Table_S2-Unnamed_340

Genes (7): IMPDH1, LRRTM2, PKIB, PLEKHA5, SLC25A1, TOMM40, USP5
Column: 12967_2020_2502_MOESM1_ESM.xlsx-Table_S2-Unnamed_341

Genes (6): LUZP1, PLA2G12A, PLEKHM3, SLC25A39, TOMM5, VMO1
Column: 12967_2020_2502_MOESM1_ESM.xlsx-Table_S2-Unnamed_342

Genes (7): INF2, LYRM7, PLEKHF2, PLXNC1, SLC27A5, TPI1, VPS4A
Column: 12967_2020_2502_MOESM1_ESM.xlsx-Table_S2-Unnamed_343

Genes (6): INHA, LYSMD3, PLK2, PPP1R12A, SLC39A3, WDR13
Column: 12967_2020_2502_MOESM1_ESM.xlsx-Table_S2-Unnamed_344

Genes (6): INHBE, LYST, POLI, PPP2R5E, TRIM47, WDR74
Column: 12967_2020_2502_MOESM1_ESM.xlsx-Table_S2-Unnamed_345

Genes (7): INO80C, MACROD2, POU2F1, PPP4R2, SNRNP70, TRIML2, WRAP53
Column: 12967_2020_2502_MOESM1_ESM.xlsx-Table_S2-Unnamed_346

Genes (7): INPP5E, MAGI3, PPIL3, PPTC7, SPAG7, TRIP10, YDJC
Column: 12967_2020_2502_MOESM1_ESM.xlsx-Table_S2-Unnamed_347

Genes (7): IRF7, MAN1A1, PPM1H, PRDM2, SPATA2L, TRIT1, YIF1B
Column: 12967_2020_2502_MOESM1_ESM.xlsx-Table_S2-Unnamed_348

Genes (7): ITGA2B, MAP2K4, PPP1R3C, PREPL, SPHK2, TRPM8, YIPF2
Column: 12967_2020_2502_MOESM1_ESM.xlsx-Table_S2-Unnamed_349

Genes (7): ITIH4, MAP3K1, PREX1, PRKAR2A, SPNS1, TRPV4, ZFAND2A
Column: 12967_2020_2502_MOESM1_ESM.xlsx-Table_S2-Unnamed_350

Genes (6): ITPKC, MAP3K5, PRKG1, SPPL2B, TSPAN33, ZGLP1
Column: 12967_2020_2502_MOESM1_ESM.xlsx-Table_S2-Unnamed_351

Genes (7): JAG2, MAP3K9, PRLR, PTAR1, SPRN, TTC7A, ZMYND19
Column: 12967_2020_2502_MOESM1_ESM.xlsx-Table_S2-Unnamed_352

Genes (7): JUNB, MAP9, PTGER3, PTPN11, SPSB2, TTLL4, ZNF282
Column: 12967_2020_2502_MOESM1_ESM.xlsx-Table_S2-Unnamed_353

Genes (7): KAT2A, MASP2, PTP4A2, PTPRG, SPSB3, TTYH1, ZNF296
Column: 12967_2020_2502_MOESM1_ESM.xlsx-Table_S2-Unnamed_354

Genes (7): KCNIP3, MAST4, PTPRN2, PUS7L, SSBP4, TUBB3, ZNF511
Column: 12967_2020_2502_MOESM1_ESM.xlsx-Table_S2-Unnamed_355

Genes (7): KCNJ14, MBLAC2, PTPRR, PXK, SSNA1, TUBB6, ZNHIT2
Column: 12967_2020_2502_MOESM1_ESM.xlsx-Table_S2-Unnamed_356

Genes (7): KCNK7, MBNL2, POLR1H, PTPRT, PYGO1, STAP2, U2AF1
Column: 12967_2020_2502_MOESM1_ESM.xlsx-Table_S2-Unnamed_357

Genes (6): KCP, MCC, RAB11FIP2, RAB27B, STK11, UBE2E2
Column: 12967_2020_2502_MOESM1_ESM.xlsx-Table_S2-Unnamed_358

Genes (6): KCTD17, MED12L, RAB30, RAB33B, UBE2E3, WHR1
Column: 12967_2020_2502_MOESM1_ESM.xlsx-Table_S2-Unnamed_359

Genes (5): KHK, RAB3GAP1, RAB6C, STUB1, UNC13D
Column: 12967_2020_2502_MOESM1_ESM.xlsx-Table_S2-Unnamed_360

Genes (6): MATCAP1, MFAP3, RAB3GAP2, RABEP1, STX4, UPP1
Column: 12967_2020_2502_MOESM1_ESM.xlsx-Table_S2-Unnamed_361

Genes (6): KIF25, MFSD6, RABL3, RAD54L2, SURF2, UQCRH
Column: 12967_2020_2502_MOESM1_ESM.xlsx-Table_S2-Unnamed_362

Genes (6): KIFC2, MIA3, RAI2, RALGAPA2, TARBP2, UQCRHL
Column: 12967_2020_2502_MOESM1_ESM.xlsx-Table_S2-Unnamed_363

Genes (6): KISS1, MICAL2, RALGAPA1, RALGAPB, TBL3, VPS72
Column: 12967_2020_2502_MOESM1_ESM.xlsx-Table_S2-Unnamed_364

Genes (6): KLC2, MID2, RALGPS2, RANBP2, TELO2, WDR4
Column: 12967_2020_2502_MOESM1_ESM.xlsx-Table_S2-Unnamed_365

Genes (6): KLC3, MIER3, RANBP6, RBM11, TFPT, WNT6
Column: 12967_2020_2502_MOESM1_ESM.xlsx-Table_S2-Unnamed_366

Genes (6): KLC4, MIPOL1, RAPGEF2, RBM47, THAP3, YBX1
Column: 12967_2020_2502_MOESM1_ESM.xlsx-Table_S2-Unnamed_367

Genes (6): KLF1, MLANA, RAPGEF5, RD3, THAP4, ZDHHC18
Column: 12967_2020_2502_MOESM1_ESM.xlsx-Table_S2-Unnamed_368

Genes (6): KLHL17, MON2, RAPGEF6, REEP6, THAP7, ZNF488
Column: 12967_2020_2502_MOESM1_ESM.xlsx-Table_S2-Unnamed_369

Genes (6): KLHL22, PALS1, RAPH1, REPS2, THOC6, ZNF883
Column: 12967_2020_2502_MOESM1_ESM.xlsx-Table_S2-Unnamed_370

Genes (5): KLHL36, MSH3, RASA1, RERG, THOP1
Column: 12967_2020_2502_MOESM1_ESM.xlsx-Table_S2-Unnamed_371

Genes (5): KLKB1, MSI2, RASA2, RET, TIMM10
Column: 12967_2020_2502_MOESM1_ESM.xlsx-Table_S2-Unnamed_372

Genes (5): KRABD3, MTMR9, RASEF, RGS22, TIMM13
Column: 12967_2020_2502_MOESM1_ESM.xlsx-Table_S2-Unnamed_373

Genes (5): KREMEN2, MTSS1, RASSF3, RNASE4, TIMM17B
Column: 12967_2020_2502_MOESM1_ESM.xlsx-Table_S2-Unnamed_374

Genes (5): KRT10, MTUS1, RB1CC1, RNF150, TMED1
Column: 12967_2020_2502_MOESM1_ESM.xlsx-Table_S2-Unnamed_375

Genes (5): KRT19, MTX3, RBAK, ROBO2, TMEM134
Column: 12967_2020_2502_MOESM1_ESM.xlsx-Table_S2-Unnamed_376

Genes (5): KRT7, MYCBP2, RBBP5, ROPN1L, TMEM160
Column: 12967_2020_2502_MOESM1_ESM.xlsx-Table_S2-Unnamed_377

Genes (5): LBX2, MYO1B, RBM26, RSPH1, TMEM54
Column: 12967_2020_2502_MOESM1_ESM.xlsx-Table_S2-Unnamed_379

Genes (5): LCAT, MYO6, RBM27, RTN1, TMUB1
Column: 12967_2020_2502_MOESM1_ESM.xlsx-Table_S2-Unnamed_380

Genes (5): LDOC1, MYOF, RBM43, RUNDC1, TP53I13
Column: 12967_2020_2502_MOESM1_ESM.xlsx-Table_S2-Unnamed_381

Genes (5): LEMD2, NAA30, RC3H1, RYR2, TRAPPC1
Column: 12967_2020_2502_MOESM1_ESM.xlsx-Table_S2-Unnamed_382

Genes (5): LENG8, NAALADL2, RC3H2, SALL2, TRAPPC5
Column: 12967_2020_2502_MOESM1_ESM.xlsx-Table_S2-Unnamed_383

Genes (5): LGALS1, NAIP, REL, SCCPDH, TRAPPC6A
Column: 12967_2020_2502_MOESM1_ESM.xlsx-Table_S2-Unnamed_384

Genes (5): LGALS4, NAPEPLD, REST, SCNN1A, TRMT112
Column: 12967_2020_2502_MOESM1_ESM.xlsx-Table_S2-Unnamed_385

Genes (5): LGALS7, NBPF15, REV3L, SCUBE1, TSEN34
Column: 12967_2020_2502_MOESM1_ESM.xlsx-Table_S2-Unnamed_386

Genes (5): LHB, NCKAP5, RFX7, SDR16C5, TSSC4
Column: 12967_2020_2502_MOESM1_ESM.xlsx-Table_S2-Unnamed_388

Genes (5): LIG1, NDST1, RGP1, SEMA3C, TST
Column: 12967_2020_2502_MOESM1_ESM.xlsx-Table_S2-Unnamed_389

Genes (5): LINGO3, NEBL, RGPD3, SEMA3E, TXNDC17
Column: 12967_2020_2502_MOESM1_ESM.xlsx-Table_S2-Unnamed_390

Genes (5): LLGL2, NEDD4, RGPD4, SEPSECS, TXNRD2
Column: 12967_2020_2502_MOESM1_ESM.xlsx-Table_S2-Unnamed_391

Genes (5): LMF2, NELL2, RGPD5, SERPINA11, UBA52
Column: 12967_2020_2502_MOESM1_ESM.xlsx-Table_S2-Unnamed_392

Genes (5): LPIN3, NEO1, RHBDD1, SERPINA6, UBE2M
Column: 12967_2020_2502_MOESM1_ESM.xlsx-Table_S2-Unnamed_393

Genes (5): LRCH4, NHS, RICTOR, SEZ6L, UBXN1
Column: 12967_2020_2502_MOESM1_ESM.xlsx-Table_S2-Unnamed_394

Genes (5): LRFN1, NIN, RIF1, SH2D4A, UCK1
Column: 12967_2020_2502_MOESM1_ESM.xlsx-Table_S2-Unnamed_395

Genes (5): LRFN3, NLGN1, RLF, SH3BGRL, UCKL1
Column: 12967_2020_2502_MOESM1_ESM.xlsx-Table_S2-Unnamed_396

Genes (5): LRRC14, NOS1AP, RMI1, SIAH2, UQCR10
Column: 12967_2020_2502_MOESM1_ESM.xlsx-Table_S2-Unnamed_398

Genes (5): LRRC24, NPEPPS, RNF111, SIDT1, UQCR11
Column: 12967_2020_2502_MOESM1_ESM.xlsx-Table_S2-Unnamed_399

Genes (5): LRRC61, NR3C1, RNF169, SLC14A2, USE1
Column: 12967_2020_2502_MOESM1_ESM.xlsx-Table_S2-Unnamed_401

Genes (5): LTB4R, NR4A2, ROCK1, SLC16A6, WDR18
Column: 12967_2020_2502_MOESM1_ESM.xlsx-Table_S2-Unnamed_403

Genes (5): DYNC2I2, LTC4S, NRK, ROCK2, SLC16A9
Column: 12967_2020_2502_MOESM1_ESM.xlsx-Table_S2-Unnamed_404

Genes (5): LY6G5B, NRP1, ROR1, SLC19A2, WDR83
Column: 12967_2020_2502_MOESM1_ESM.xlsx-Table_S2-Unnamed_405

Genes (5): LYG1, NTN4, RP2, SLC1A1, XAB2
Column: 12967_2020_2502_MOESM1_ESM.xlsx-Table_S2-Unnamed_406

Genes (5): LYSMD4, OSMR, RPRD2, SLC1A2, YIF1A
Column: 12967_2020_2502_MOESM1_ESM.xlsx-Table_S2-Unnamed_407

Genes (5): MAF1, P2RY4, RPS6KA5, SLC22A5, ZDHHC24
Column: 12967_2020_2502_MOESM1_ESM.xlsx-Table_S2-Unnamed_409

Genes (5): MAFK, PAN3, RRAGC, SLC24A1, ZFAND2B
Column: 12967_2020_2502_MOESM1_ESM.xlsx-Table_S2-Unnamed_410

Genes (5): MAGEF1, PANK3, RREB1, SLC25A21, ZFPL1
Column: 12967_2020_2502_MOESM1_ESM.xlsx-Table_S2-Unnamed_411

Genes (5): MAMDC4, PAPPA2, RSBN1, SLC26A4, ZGPAT
Column: 12967_2020_2502_MOESM1_ESM.xlsx-Table_S2-Unnamed_412

Genes (5): MAN2C1, PAPPA, RSBN1L, SLC26A5, ZMAT5
Column: 12967_2020_2502_MOESM1_ESM.xlsx-Table_S2-Unnamed_413

Genes (5): DDI2, MANF, PARP11, SLC29A3, ZNF205
Column: 12967_2020_2502_MOESM1_ESM.xlsx-Table_S2-Unnamed_414

Genes (5): MAP1LC3A, PBX3, RSF1, SLC2A10, ZNF358
Column: 12967_2020_2502_MOESM1_ESM.xlsx-Table_S2-Unnamed_415

Genes (5): MAP1S, PCDH17, RSPRY1, SLC30A8, ZNF408
Column: 12967_2020_2502_MOESM1_ESM.xlsx-Table_S2-Unnamed_416

Genes (5): MAP2K3, PCDH19, SAMD8, SLC39A6, ZNF414
Column: 12967_2020_2502_MOESM1_ESM.xlsx-Table_S2-Unnamed_417

Genes (5): MAP3K10, PCDHA4, SAMHD1, SLC39A8, ZNF428
Column: 12967_2020_2502_MOESM1_ESM.xlsx-Table_S2-Unnamed_418

Genes (5): MAP3K6, PCDHA6, SBF2, SLC39A9, ZNF444
Column: 12967_2020_2502_MOESM1_ESM.xlsx-Table_S2-Unnamed_419

Genes (5): MAP7D1, PCDHB11, SBNO1, SLC40A1, ZNF524
Column: 12967_2020_2502_MOESM1_ESM.xlsx-Table_S2-Unnamed_420

Genes (5): MAPK11, PCDHB13, SCAPER, SLC44A4, ZNF579
Column: 12967_2020_2502_MOESM1_ESM.xlsx-Table_S2-Unnamed_421

Genes (5): MAPK12, PCDHGA10, SCYL2, SLC44A5, ZNF581
Column: 12967_2020_2502_MOESM1_ESM.xlsx-Table_S2-Unnamed_422

Genes (5): MAPK8IP3, PCDHGA2, SEC23A, SLC46A1, ZNF593
Column: 12967_2020_2502_MOESM1_ESM.xlsx-Table_S2-Unnamed_423

Genes (5): MARCKSL1, PCDHGA3, SEC23IP, SLC4A8, ZNF628
Column: 12967_2020_2502_MOESM1_ESM.xlsx-Table_S2-Unnamed_424

Genes (5): MC1R, PCDHGA5, SEC24B, SLC7A8, ZNF668
Column: 12967_2020_2502_MOESM1_ESM.xlsx-Table_S2-Unnamed_426

Genes (5): MCOLN1, PCDHGA6, SEC24D, SORD, ZNF688
Column: 12967_2020_2502_MOESM1_ESM.xlsx-Table_S2-Unnamed_427

Genes (5): MECR, PCDHGA7, SECISBP2L, SOX30, ZNF771
Column: 12967_2020_2502_MOESM1_ESM.xlsx-Table_S2-Unnamed_428

Genes (5): MED10, PCDHGA9, SENP7, SPATA17, ZNF775
Column: 12967_2020_2502_MOESM1_ESM.xlsx-Table_S2-Unnamed_429

Genes (5): MED15, PCDHGB2, SERINC3, SPATA4, ZNF784
Column: 12967_2020_2502_MOESM1_ESM.xlsx-Table_S2-Unnamed_430

Genes (5): MED26, PCDHGB3, SERINC5, SPEF2, ZNF787
Column: 12967_2020_2502_MOESM1_ESM.xlsx-Table_S2-Unnamed_431

Genes (5): MED27, PCDHGB6, SESTD1, SPG11, ZNF837
Column: 12967_2020_2502_MOESM1_ESM.xlsx-Table_S2-Unnamed_432

Genes (5): MEF2B, PCDHGC5, SETD2, SPOPL, ZNHIT1
Column: 12967_2020_2502_MOESM1_ESM.xlsx-Table_S2-Unnamed_433

Genes (255): ABCD1, ACTR3B, ACYP2, ADAM11, ADAM15, ADAT2, AGAP4, AHSA1, AIFM2, ARHGAP27, ARHGAP39, ARID3C, ARL9, ATG9B, ATP6V1C2, ATP6V1E2, BANP, BARX1, BAX, BCAP31, BCL2L12, BCS1L, BOLA1, BOP1, C1QL4, C2CD4C, CAMKV, CBR3, CCDC102A, CCT3, CD7, CDCA7L, CDH24, CFDP1, CHCHD1, CHMP4C, CHPF, CHRM1, CLDN7, CLIC3, COL13A1, COMMD5, COQ9, COX7B, CPNE2, CPSF1, CRLF1, CTBP1, CTNNBIP1, CUTA, CUZD1, CYC1, DAZAP1, DCPS, DDN, DGAT1, DGUOK, DHRS11, DLL3, DPY30, DRAP1, DSCC1, DUSP9, ECE2, EFNA4, EHMT2, EIF5A, EIF5AL1, EMILIN3, ENTREP3, ENY2, EPN1, ESRRA, FAM171A2, FAM53A, FASTKD4, FBXL6, FBXO46, FBXW10, FFAR3, FHL3, FKBPL, FOXRED1, FRAT2, GAA, GALNS, GAR1, GATA6, GBGT1, GFUS, GINS4, GLIPR2, GNB1L, GPAA1, GPT2, GTF2H4, HPDL, HSD11B1L, HSF1, ITPA, IZUMO1, KCNG1, KIF19, KIF1C, KIFC3, KLC3, KRABD3, KRT81, KRT83, LAPTM4B, LEMD2, LINGO3, LRRC69, LSM2, LSM6, LSM7, LY6E, LYNX1, LZTS2, MACROD1, MAF1, MAGED4, MAP2K3, MARCKSL1, MDFI, METTL1, MGST3, MOG, MRPL14, MRPL15, MRPL18, MRPL2, MRPL24, MRPL36, MRPS21, MRPS26, MTHFSD, MVD, MYBPH, NDUFB6, NDUFB9, NDUFS6, NGEF, NPM2, NQO2, NRTN, NTHL1, NUBP2, NXN, OBSL1, OTX1, PCSK1N, PDE9A, PDSS1, PDZD7, PEX6, PHKG1, PHLDA3, PITPNM3, PLCB3, PLEKHJ1, PMVK, PNLDC1, PNMA3, POLR1C, POLR1H, POLR2J2, POMC, PPFIA3, PPIH, PPP1R14B, PPP1R16A, PRDM12, PRDX4, PRDX5, PRMT1, PRSS27, PRSS33, PSMA7, PSORS1C1, PSRC1, PTOV1, PTP4A3, PUF60, PYROXD2, RAB6B, RCOR2, RECQL4, RENBP, RGS10, RIN3, RNF122, RNPS1, RPL30, RPP21, RPP25, RPP38, RRBP1, RRS1, RTN4IP1, RUVBL2, S100A11, SACK1H, SAP30, SDC1, SENP3, SF3B5, SHARPIN, SHCBP1, SLC3A2, SLC75A1, SMAGP, SMOX, SNAI1, SNRPB, SPEG, SPNS2, TAGLN2, TAX1BP3, TBL3, TCF25, TESK1, TFAP4, THOC6, TIGD5, TIMM13, TIMM44, TIMM8B, TMEM11, TMEM147, TMEM161A, TMEM61, TMPRSS13, TMSB15B, TNIP2, TOMM40, TRIP10, TSNARE1, TULP1, TYSND1, UCK2, UQCRB, UROC1, VPS28, VPS72, WDR46, ZFAND2A, ZFTRAF1, ZNF133, ZNF165, ZNF517, ZNF598, ZNF696, ZSWIM4, ZWINT
Column: 12967_2020_2502_MOESM1_ESM.xlsx-Table_S4-Table_S4

Genes (32): ACYP2, ADAM11, ADAT2, AGAP4, ARID3C, ATG9B, ATP6V1C2, BCL2L12, CHCHD1, COQ9, CPNE2, CUZD1, GPT2, ITPA, LINGO3, MAP2K3, MDFI, MRPL18, OBSL1, PCSK1N, PHKG1, PNLDC1, POLR1H, POMC, RCOR2, RIN3, RPP21, SMOX, TMEM147, TMPRSS13, UQCRB, UROC1
Column: 12967_2020_2502_MOESM1_ESM.xlsx-Table_S5-Table_S5

Genes (8): ACYP2, ADAT2, AGAP4, CHCHD1, MAP2K3, MRPL18, POLR1H, RPP21
Column: 12967_2020_2502_MOESM1_ESM.xlsx-Table_S6-Table_S6

Paper: PMC7465409 (part 3 of 3)
